Paper: PMC9822884
Source: Rummagene, which extracts columns of genes from supplementary tables. Genes are given as human symbols even where the study used another organism, and not in the table's order.

Column: 41431_2022_1185_MOESM4_ESM.xlsx-Supplementary_Table_8-Unnamed_13
Caption: testing (n = 25). On average, 2.3 genetic tests were performed per patient (range 1–**8**)  Supplementary Table 8
Genes (9): MECP2, MITF, ARX, PLP1, BBS2, FGFR3, HRAS, OFD1, SMN1

Column: 41431_2022_1185_MOESM4_ESM.xlsx-Supplementary_Table_8-Unnamed_18
Caption: testing (n = 25). On average, 2.3 genetic tests were performed per patient (range 1–**8**)  Supplementary Table 8
Genes (33): BMP4, TRIP12, SPEN, FOXG1, TBR1, GNB1, ANKRD11, ABCD1, PACS1, FMR1, KCNQ2, CHD2, AHDC1, KAT6A, FOXP2, MECP2, DDX3X, DOCK3, ACTB, SLC2A1, PPM1D, KDM5C, NFIX, WASF1, SHANK3, ATRX, SLC16A2, GRIA3, FBXO11, CHD3, MYCN, GATAD2B, CUL3

Column: 41431_2022_1185_MOESM1_ESM.docx-1-Gene_name
Caption: PCR-free protocol. Insert size was set at an average of 450 bp (Supplementary Fig. **1A**)  Supplementary Methods, Figures and Tables
Genes (25): CACNA1A, HTT, ATXN10, RFC1, TCF4, TBP, ATXN1, C9orf72, CBL, FXN, CNBP, DAB1, NOP56, ATXN7, JPH3, PABPN1, ATXN3, COMP, AR, DIP2B, PPP2R2B, ATXN2, PHOX2B, NIPA1, ATN1

Column: 41431_2022_1185_MOESM1_ESM.docx-5-Gene
Caption: PCR-free protocol. Insert size was set at an average of 450 bp (Supplementary Fig. **1A**)  Supplementary Methods, Figures and Tables
Genes (31): DDX3X, USP9X, MYO9A, ARID5A, PCLO, PLXNA3, LMBRD2, CUL4B, TBCD, DNMT3A, CUX2, PLCB1, OCRL, CPNE6, KDM3B, SMARCA1, NTRK1, GRM1, KCTD13, NF1, TCF20, COL4A1, IGF1R, KIF4A, HGD, ZNF536, CTCF, IQSEC2, TAF1, RIMS1, ATRX
